Paper: PMC12098254
Source: Rummagene, which extracts columns of genes from supplementary tables. Genes are given as human symbols even where the study used another organism, and not in the table's order.

Column: 12672_2025_2613_MOESM1_ESM.docx-0-FADS2
Genes (51): DHCR24, CD36, RAP1GDS1, ACAA2, CBR1, HSD17B3, CYP2C8, FABP1, PTGES, ACACB, HACD1, PHYH, ACSF3, RXRA, OLAH, ACSBG1, NDUFAB1, ACOT8, PTGES2, CA4, PRKAG2, ALDH1A1, THEM4, ECI1, ACADVL, ACOXL, MAOA, ACOT7, PTGR2, CBR3, CYP2J2, SDHA, FABP2, HSD17B4, PRKAA2, PRDX6, ALDH2, DLD, ADIPOR2, HPGD, PDHA1, ERP29, ACSL3, ACAA1, AADAT, CD1D, GPD1, HCCS, ABCD1, ELOVL2, PDHB

Column: 12672_2025_2613_MOESM1_ESM.docx-0-GLUL
Genes (51): GGT1, PTGES3, FAAH, CYP2C19, CRYZ, ADH1C, ELOVL4, ACOT9, THEM5, IDH3G, CPT1B, UROS, MCEE, HADHB, CIDEA, ACSM6, CYP2U1, ACOT13, MIX23, OSTC, MID1IP1, PCTP, ACSL1, CPOX, CYP1B1, SDHD, CYP4F22, CYP8B1, ADH6, ALDH1B1, HSD17B11, CA2, ACADM, MECR, LTA4H, FADS1, ALOX15, RDH11, LDHA, HMGCS2, ELOVL5, KMT5A, ALAD, HACD4, HSPH1, ADH5, ACADSB, NCAPH2, NTHL1, HACD2, AOC3

Column: 12672_2025_2613_MOESM1_ESM.docx-0-HSD17B8
Genes (51): SERINC1, ACOX3, BLVRA, DPEP2, AMACR, G0S2, TDO2, PPT1, NSDHL, ALDH3A1, CPT1C, CROT, ACOT4, PON2, EPHX1, SUCLG2, PTGS2, ACAT1, CYP1A2, PSME1, THRSP, PTPRG, FMO1, GABARAPL1, ACAT2, DLST, TBXAS1, ELOVL1, ELOVL3, ACOT2, MDH2, ACOT11, HAO2, ME1, GGT5, ACADS, ALOX5AP, SLC27A3, EPHX2, ACSF2, YWHAH, SCD5, ECH1, PCCA, PTGS1, GCDH, HSD17B12, PON3, ACSBG2, ACOT6, FASN

Column: 12672_2025_2613_MOESM1_ESM.docx-0-ALOX5
Genes (49): ALOX12, CPT1A, ELOVL7, H2AZ1, ALDH9A1, ETFDH, ACLY, SMS, D2HGDH, FH, ACSM3, HADH, SCP2, TECR, ECHS1, ODC1, MAPKAPK2, GAD2, ELOVL6, HACD3, GPX4, MMAA, TECRL, MCAT, FAAH2, GRHPR, CYP4F3, CBR4, METAP1, LTC4S, DPEP1, ACSS1, APEX1, SLC22A5, BPHL, IDH3B, ACAD10, GSTZ1, HSD17B10, AUH, PTS, ECI2, AKR1C3, ACBD7, HIBCH, GPX2, NBN, PLA2G4A, HMGCS1

Column: 12672_2025_2613_MOESM1_ESM.docx-0-MIF
Genes (50): CYP4B1, ACAD11, NUDT19, PTGIS, REEP6, PRXL2B, BCKDHB, RETSAT, PPT2, DBI, ACOX1, IL4I1, HPGDS, AQP7, ALOX15B, CA6, ACSL4, NUDT7, PON1, GPX1, RDH16, HMGCL, ADH7, ACADL, HSDL2, MDH1, DECR2, HACL1, ADSL, ENO3, GPD2, MMUT, ALDH7A1, ACSL5, UGDH, PCCB, CPT2, VNN1, INMT, SLC25A17, ACBD4, SLC25A20, ACSL6, PECR, ACO2, ALDOA, SCD, SUCLG1, ACOT12, ALDH3A2

Column: 12672_2025_2613_MOESM1_ESM.docx-0-TP53INP2
Genes (50): SUCLA2, HSP90AA1, CYP4A22, CYP1A1, PPARA, CYP4F11, ALOX12B, PTGR1, EHHADH, ABCC1, ACBD6, ADH4, HTD2, UBE2L6, MORC2, CYP4F2, CRAT, S100A10, ADH1A, BMPR1B, DECR1, PTGDS, AWAT1, PPARD, ACACA, CYP4F8, MGLL, IDH1, UROD, ADH1B, SDHC, CEL, ACOX2, PRKAB2, ACBD5, ENO2, IDI1, SLC27A2, CYP2C9, CYP4A11, DPEP3, PCBD1, MLYCD, HSD17B7, GAPDHS, ALOXE3, SLC25A1, ACOT1, HADHA, LGALS1
